Paper: PMC3669416 (part 3 of 10)
Source: Rummagene, which extracts columns of genes from supplementary tables. Genes are given as human symbols even where the study used another organism, and not in the table's order.

Column: pone.0064838.s005.xls-wTP53-Unnamed_73
Genes (9): ANXA7, CHAF1A, CLSPN, COPS4, DNAJC9, H2BC21, HDAC8, HIVEP2, YWHAE

Column: pone.0064838.s005.xls-wTP53-Unnamed_74
Genes (8): COPS5, DYRK1A, EML3, G3BP2, GNL3L, MGMT, RCN2, SUMO2

Column: pone.0064838.s005.xls-wTP53-Unnamed_75
Genes (8): ANKS1A, BRAF, COPS6, ERCC6, HSPA8, NR3C1, PCK1, TAF1

Column: pone.0064838.s005.xls-wTP53-Unnamed_76
Genes (8): B2M, COPS8, CRTC2, CUL4A, DEK, EXO1, ING1, TRIM27

Column: pone.0064838.s005.xls-wTP53-Unnamed_77
Genes (8): BRD4, CRTC3, CTSE, H2AX, MPRIP, NUMB, SAMSN1, SENP3

Column: pone.0064838.s005.xls-wTP53-Unnamed_78
Genes (7): CRIPTO, GNL3L, MARK2, NEDD4L, PAK1IP1, YWHAZ, ZBTB21

Column: pone.0064838.s005.xls-wTP53-Unnamed_79
Genes (7): KAT7, MARK3, PCNA, RABEP1, TANK, TRA2A, YWHAE

Column: pone.0064838.s005.xls-wTP53-Unnamed_80
Genes (7): H3C1, KRT18, MIEF1, S100A1, SFMBT1, YWHAE, YWHAQ

Column: pone.0064838.s005.xls-wTP53-Unnamed_81
Genes (7): ING1, MAP3K14, MCM4, SRRM1, TP73, YWHAE, YWHAG

Column: pone.0064838.s005.xls-wTP53-Unnamed_82
Genes (7): CRTC2, KAT2B, KAT6A, PHF8, SRRM2, STUB1, SUMO2

Column: pone.0064838.s005.xls-wTP53-Unnamed_83
Genes (6): B2M, DAXX, MARK2, MDM2, PBRM1, PRPF38B

Column: pone.0064838.s005.xls-wTP53-Unnamed_84
Genes (7): AKAP13, CDC5L, HJURP, IRS2, MARK3, NR3C1, YWHAG

Column: pone.0064838.s005.xls-wTP53-Unnamed_85
Genes (7): H4C1, HAT1, MAPK1, MDM4, PSMC6, PTPRS, SAMD4B

Column: pone.0064838.s005.xls-wTP53-Unnamed_86
Genes (7): BAIAP2L1, IRS2, PHIP, SMARCA5, SUMO2, SYNPO, TBP

Column: pone.0064838.s005.xls-wTP53-Unnamed_87
Genes (7): DOCK7, HDAC1, MARK2, MTOR, PAK1, PSMC3, SYNPO

Column: pone.0064838.s005.xls-wTP53-Unnamed_88
Genes (6): HDAC4, MARK3, MSL2, PRMT5, SNAI1, UBE2A

Column: pone.0064838.s005.xls-wTP53-Unnamed_90
Genes (5): DDX17, MCM5, PRPF19, RPA1, ZBTB21

Column: pone.0064838.s005.xls-wTP53-Unnamed_91
Genes (5): BCLAF1, CHAF1A, KRT33B, S100A4, UBE2I

Column: pone.0064838.s005.xls-wTP53-Unnamed_92
Genes (5): BAG2, CCNG1, DOCK7, LRIF1, YY1

Column: pone.0064838.s005.xls-wTP53-Unnamed_93
Genes (5): BAG6, DYRK1A, HSPA1A, MAP3K2, SOX4

Column: pone.0064838.s005.xls-wTP53-Unnamed_94
Genes (5): HIF1A, KMT2A, MAP3K3, RBBP7, VIM

Column: pone.0064838.s005.xls-wTP53-Unnamed_95
Genes (5): BANP, EEF1G, KAT2A, RIPOR2, SETD7

Column: pone.0064838.s005.xls-wTP53-Unnamed_96
Genes (5): GORAB, KAT2B, MSL2, NUCLEOLIN, TBC1D1

Column: pone.0064838.s005.xls-wTP53-Unnamed_97
Genes (5): ERCC6, GTF2E1, PHF8, SNAI1, TUBA3C

Column: pone.0064838.s005.xls-wTP53-Unnamed_98
Genes (5): H2AC20, IGF1R, PRP4K, RAI14, RPS3

Column: pone.0064838.s005.xls-mTP53-MAEA
Genes (563): ABCA1, ABHD4, ACTL6B, ACTR1B, ACTR5, ADD1, ADRM1, AFDN, AGO3, AIRE, AKTIP, AMOT, ANGPT2, ANKRD28, ANKRD44, ANKRD52, APBB1, APC, APLP1, AR, ARAF, ARR3, ARRB1, ASCC2, ATAD3A, ATAD3B, ATF1, ATF2, ATG3, ATG4C, ATM, ATP5MF, ATR, ATXN7, AURKA, BABAM1, BAG6, BCCIP, BCL3, BICD1, BICD2, BIRC5, BLM, BORA, BRCA1, BRCA2, BRF1, BRF2, BRIP1, BTF3, BTK, BTN1A1, BTRC, CACNA1A, CALB1, CALM1, CAMKK2, CASP3, CASP4, CASP8, CCDC85B, CCDC88A, CCDC90B, CD163, CDC25B, CDC25C, CDC34, CDC42, CDC5L, CDH1, CDK1, CDK9, CDKN1A, CENPB, CENPQ, CENPU, CEP97, CHAF1A, CHD3, CHEK1, CHEK2, CHFR, CHRNA4, CIC, CLSPN, COL4A2, CPNE7, CREBBP, CRK, CSN2, CSNK2A1, CSNK2A2, CSNK2B, CTBP1, CTDP1, CTNNB1, CUL7, CXCL8, CYLD, DACT1, DALRD3, DBNL, DCAF7, DCTN1, DCTPP1, DCX, DDIT3, DENND5A, DHX9, DISC1, DMWD, DNAJB9, DNHD1, DNMT1, DRD3, DVL1, DVL2, DVL3, DYNC1H1, DYNLT2B, DYRK1B, E2F1, ECT2, EEF1D, EIF3F, EIF3H, EIF6, EMG1, EP300, ERCC4, ERCC6L, ERCC8, ESCO1, ESCO2, ESR1, EXO1, EXOC1, F11R, FABP3, FADD, FAF1, FANCA, FANCD2, FANCG, FANCM, FBXL5, FBXO5, FBXW11, FBXW8, FEN1, FGF1, FGF2, FNBP4, FOS, FXR2, FYN, GABRR1, GADD45GIP1, GAS7, GBP2, GDF9, GET4, GFI1, GFI1B, GLB1, GMNN, GNB5, GPSM1, GRAP2, GRB2, GRK2, GSE1, GTF2F1, GTF2I, GTF3C3, H2AX, H3C1, H3C14, HBEGF, HCLS1, HDAC1, HDAC2, HDAC3, HDAC5, HDAC6, HDGF, HERC2, HERPUD1, HEXB, HIPK2, HIRIP3, HLA-A, HMG20A, HMG20B, HMOX1, HNF4G, HNRNPA2B1, HNRNPK, HSP90AA1, HSP90B1, HSPA1A, HTR2C, HUWE1, IER3IP1, IKBKB, IKBKG, IMMT, INSR, INTS11, IRAK1, IRF2, IRF4, IRS1, ITCH, ITK, ITSN1, JAM2, JAM3, JKAMP, JUN, KBTBD7, KDM1A, KDM5B, KDM6B, KHDRBS1, KHDRBS2, KIF2C, KIF5C, KIT, KLF1, LCK, LEPR, LLGL1, LMO4, LPL, LRIF1, LYN, LYST, MAF1, MAGEB2, MAGED1, MAP3K5, MAPK14, MAPK6, MARK4, MAZ, MBD2, MBD3, MBD4, MCC, MCL1, MCRS1, MDC1, MDM2, MDM4, MEPCE, MET, MGMT, MKLN1, MLH1, MLLT1, MME, MOB3B, MOXD1, MPDU1, MPDZ, MPHOSPH8, MPP2, MRE11, MRPL58, MRPS22, MSH2, MSH6, MTA1, MTA2, MTA3, MX1, MYC, MYCN, NAP1L1, NBN, NCF1, NCK1, NCOA6, NCOR2, NDRG1, NECTIN3, NEDD4, NEDD8, NEK6, NEURL4, NFKBIA, NFKBIL1, NME7, NMT2, NOC4L, NOLC1, NOTCH3, NR2E1, NR3C1, NRBP1, NRDC, NSD2, NSFL1C, NT5C2, NUAK1, NUCLEOLIN, NUDC, NUDT18, OBSL1, ODC1, OGA, OGT, OSBPL6, PAAF1, PACS1, PACSIN1, PACSIN2, PACSIN3, PAFAH1B1, PALS1, PARD3, PARD6A, PARD6B, PARD6G, PATJ, PAXIP1, PCK1, PDS5A, PELP1, PFKFB4, PHF21A, PIAS3, PIK3R1, PIN1, PITPNA, PLCG1, PLEKHA1, PLEKHA2, PLEKHO1, PLK1, PLOD1, PLXNA3, PMS1, PMS2, PNKP, PNMA1, PNMA2, POLR2B, PPARD, PPBP, PPID, PPP1CA, PPP1R12A, PPP1R1B, PPP2R2D, PPP4C, PPP6R2, PRDM1, PRKACA, PRKCI, PRKCZ, PRMT1, PROC, PRPF40A, PSD4, PSMA1, PSMA2, PSMA3, PSMA4, PSMA5, PSMA6, PSMA7, PSMB1, PSMB3, PSMB5, PSMB6, PSMB7, PSMC1, PSMC2, PSMC4, PSMC5, PSMD10, PSMD13, PSMD14, PSMD2, PSMD3, PSMD5, PSMD6, PSMD7, PTEN, PTHLH, PTK6, PTN, PTP4A3, PTPRK, PUF60, PYROXD2, RAD21, RAD50, RAD51, RAD51D, RAN, RANBP9, RAPSN, RASA1, RASSF8, RB1, RBBP4, RBBP7, RCOR1, RECQL5, RELA, RFC1, RGPD4, RIPK1, RMI1, RNF126, RNF168, RNF7, RNF8, RNPS1, RPA1, RPA2, RPA3, RPAP1, RPL13, RPL5, RPS6KB1, RREB1, RXRA, S100A7, SARNP, SARS2, SDHA, SETDB1, SFN, SGO1, SH3GL1, SIAH1, SIN3A, SIRT1, SIRT3, SLX1B, SLX4, SMAD1, SMAD2, SMAD3, SMAD4, SMARCA2, SMARCAD1, SMARCAL1, SNAI1, SNCA, SPAG9, SPI1, SPIB, SQSTM1, SRC, SREK1, SRF, SRGAP2, SRPX, SRRM1, SRRM2, SSTR3, STAT3, STAU1, STK16, STK3, STUB1, SUMO1, SUMO2, SUMO3, SUMO4, SYN1, SYVN1, TAF1, TAF1D, TAL1, TANK, TBKBP1, TCEAL7, TERF1, TERF2, TLE1, TMF1, TNFRSF1A, TNFSF11, TNP1, TOP1, TOP2B, TOP3A, TOPORS, TP53, TP53BP1, TP53BP2, TP73, TRAF6, TRIB3, TSC1, TSC2, TSEN54, TSPY1, TUBA1A, TUBB2B, TUBB3, TUBG1, UBA5, UBC, UBE2I, UBE2N, UBE3C, UBLCP1, UBTF, UBXN7, UCHL1, UCHL5, UFD1, UIMC1, UNC119, UPF1, USP11, USP14, USP16, USP19, USP20, USP42, USP44, USP9X, UTP14A, VAMP4, VCP, VDAC1, VMA22, VRK3, WAS, WBP4, WDR1, WDR18, WDR48, WFIKKN1, WNK1, WRAP73, WRN, XK, XRCC2, YTHDC1, YTHDC2, YWHAB, YWHAG, YWHAH, YWHAZ, ZBP1, ZBTB16, ZHX1, ZMYM2, ZMYM3, ZNF217, ZNF516, ZNF71, ZNF784, ZRANB1

Column: pone.0064838.s005.xls-mTP53-TP53
Genes (222): ADRM1, AFDN, APBB1, APLP1, AR, ARAF, ARRB1, ASCC2, ATAD3A, ATAD3B, ATP5MF, ATR, AURKA, BAG6, BCCIP, BCL3, BICD2, BLM, BRCA1, BRCA2, BTK, BTRC, CACNA1A, CALM1, CCDC85B, CCDC88A, CDC25B, CDC5L, CDK9, CDKN1A, CENPB, CHAF1A, CHD3, CPNE7, CREBBP, CSNK2A1, CSNK2B, CTBP1, CTNNB1, CYLD, DVL1, DYNC1H1, EIF3F, EP300, ERCC4, ESCO1, ESR1, EXO1, FAF1, FANCA, FANCD2, FBXL5, FBXW11, FBXW8, FOS, FYN, GAS7, GBP2, GRB2, GSE1, GTF2F1, GTF2I, H3C1, HDAC1, HDAC2, HDAC3, HDAC5, HERC2, HIPK2, HMG20B, HNRNPA2B1, HNRNPK, HSP90AA1, HSP90B1, HSPA1A, HUWE1, IKBKG, IMMT, INSR, IRAK1, IRS1, ITCH, JUN, KBTBD7, KDM1A, KDM5B, KHDRBS1, KIT, LLGL1, LRIF1, LYN, MAPK14, MAPK6, MARK4, MCL1, MDC1, MDM2, MGMT, MPDZ, MRE11, MRPL58, MRPS22, MSH2, MSH6, MTA2, MYC, NBN, NCOA6, NCOR2, NDRG1, NEURL4, NFKBIA, NR2E1, NR3C1, NSFL1C, NT5C2, NUCLEOLIN, OBSL1, OGA, PAAF1, PAFAH1B1, PALS1, PARD3, PARD6A, PCK1, PHF21A, PIAS3, PIK3R1, PIN1, PLK1, PLOD1, PMS1, PNMA1, PNMA2, POLR2B, PPARD, PRKACA, PRKCZ, PRMT1, PSMA1, PSMA2, PSMA3, PSMC1, PSMC5, PSMD10, PSMD14, PSMD2, PSMD6, PTEN, PTN, RAD21, RAD51, RANBP9, RASA1, RASSF8, RB1, RBBP7, RCOR1, RFC1, RIPK1, RNPS1, RPA1, RPA2, RPA3, RREB1, SDHA, SETDB1, SFN, SIAH1, SIN3A, SIRT1, SLX1B, SLX4, SMAD1, SMAD2, SMAD3, SMARCA2, SNAI1, SNCA, SPIB, SRC, SRF, SRRM1, SRRM2, STAU1, STUB1, SUMO1, SUMO2, SYN1, TAL1, TERF1, TLE1, TNFRSF1A, TOP3A, TP53, TP53BP2, TRAF6, TSC1, TUBA1A, TUBB2B, TUBB3, UBA5, UBC, UBE2I, UCHL5, UFD1, UIMC1, UNC119, USP11, USP14, USP19, USP9X, VCP, WAS, WRAP73, YTHDC1, YTHDC2, YWHAB, YWHAG, YWHAH, YWHAZ, ZBTB16

Column: pone.0064838.s005.xls-mTP53-UBC
Genes (237): ACTR5, AFDN, AIRE, AKTIP, AMOT, APC, AR, ARR3, ARRB1, ATAD3B, ATF2, ATM, ATR, AURKA, BABAM1, BAG6, BCCIP, BCL3, BLM, BRCA1, BRCA2, BRF1, BTRC, CALM1, CASP8, CCDC85B, CDC25C, CDC42, CDC5L, CDH1, CDK1, CDK9, CDKN1A, CENPQ, CHAF1A, CHD3, CLSPN, CREBBP, CRK, CSNK2A1, CSNK2A2, CSNK2B, CTBP1, CTNNB1, CYLD, DHX9, DISC1, DMWD, DNMT1, DVL3, E2F1, ECT2, EIF3H, EP300, ESCO2, ESR1, EXOC1, FADD, FANCA, FANCG, FYN, GDF9, GRB2, GSE1, GTF2F1, H2AX, H3C1, HBEGF, HCLS1, HDAC1, HDAC2, HDAC3, HDAC5, HDAC6, HDGF, HERC2, HNRNPA2B1, HNRNPK, HSP90B1, HSPA1A, HTR2C, IKBKG, IMMT, INSR, IRAK1, ITCH, ITK, JAM2, JUN, KDM1A, KDM6B, KHDRBS1, KIT, LLGL1, LPL, LYN, LYST, MAP3K5, MAPK14, MARK4, MCRS1, MDC1, MDM2, MDM4, MGMT, MME, MOB3B, MPDZ, MRE11, MRPL58, MSH2, MSH6, MTA1, MTA2, MYC, NBN, NCOR2, NDRG1, NECTIN3, NEDD4, NFKBIA, NFKBIL1, NOLC1, NR3C1, NRDC, NT5C2, NUCLEOLIN, NUDT18, OBSL1, OGT, PAAF1, PACS1, PACSIN1, PAFAH1B1, PARD3, PARD6A, PARD6B, PARD6G, PCK1, PDS5A, PIAS3, PIN1, PLCG1, PLEKHA1, PLEKHA2, PLK1, PMS2, PNMA1, POLR2B, PPBP, PPP1CA, PPP2R2D, PRKACA, PRKCI, PRKCZ, PRMT1, PRPF40A, PSMA1, PSMA2, PSMA3, PSMA4, PSMB5, PSMB7, PSMC1, PSMC5, PSMD14, PSMD2, PSMD3, PSMD5, PSMD6, PTEN, RAD21, RAD51, RANBP9, RASA1, RB1, RECQL5, RELA, RMI1, RNF168, RNF8, RNPS1, RPA1, RPA2, RPL13, RXRA, SARS2, SIN3A, SIRT1, SLX1B, SMAD1, SMAD2, SMAD4, SMARCA2, SMARCAD1, SNCA, SPI1, SPIB, SRC, SRGAP2, SRRM1, SRRM2, STAT3, STK3, SUMO1, SUMO2, TAF1, TERF2, TNFRSF1A, TOP1, TOPORS, TP53BP1, TP73, TRAF6, TUBB2B, TUBG1, UBC, UBE2I, UBE3C, UBTF, UCHL5, UFD1, UIMC1, UPF1, USP11, USP14, USP9X, UTP14A, VCP, WRAP73, WRN, YWHAG, YWHAZ, ZBP1, ZBTB16, ZHX1, ZRANB1

Column: pone.0064838.s005.xls-mTP53-Unnamed_4
Genes (223): ABCA1, AR, ARRB1, ASCC2, ATAD3B, ATF2, ATM, ATP5MF, ATR, ATXN7, AURKA, BAG6, BCL3, BLM, BRCA1, BRCA2, BTF3, BTRC, CALM1, CAMKK2, CASP3, CASP8, CCDC85B, CDC25B, CDC42, CDC5L, CDK1, CDK9, CDKN1A, CENPU, CHD3, CHEK1, CHEK2, CREBBP, CSNK2A1, CSNK2A2, CSNK2B, CTNNB1, DBNL, DCAF7, DCTN1, DCX, DHX9, DISC1, DVL2, DYNC1H1, EP300, ERCC4, ESR1, EXO1, FADD, FANCA, FANCG, FANCM, FBXW11, FOS, FXR2, FYN, GET4, GRB2, GTF2F1, GTF2I, H2AX, H3C1, HDAC1, HDAC2, HDAC5, HDGF, HERC2, HIPK2, HMOX1, HNRNPK, HSP90AA1, HSPA1A, HTR2C, IKBKB, IKBKG, ITCH, JAM3, JUN, KDM1A, KDM5B, KHDRBS1, KIF2C, LCK, LRIF1, MAP3K5, MAPK14, MAPK6, MARK4, MBD2, MCRS1, MDC1, MDM2, MDM4, MEPCE, MET, MLH1, MLLT1, MPDZ, MRPL58, MRPS22, MSH2, MSH6, MYC, NAP1L1, NBN, NCOA6, NCOR2, NEDD4, NEDD8, NEURL4, NR3C1, NRDC, NUCLEOLIN, NUDC, OGA, PACSIN1, PACSIN2, PAFAH1B1, PALS1, PARD3, PARD6A, PATJ, PCK1, PHF21A, PIN1, PLK1, PMS1, PNKP, PNMA1, PNMA2, PPARD, PPP1CA, PPP2R2D, PRKACA, PRKCZ, PRPF40A, PSMA2, PSMA3, PSMB1, PSMB3, PSMC1, PSMC2, PSMD10, PSMD13, PSMD2, PSMD3, PSMD6, PTP4A3, PUF60, RAD51D, RANBP9, RASA1, RBBP4, RCOR1, RECQL5, RELA, RIPK1, RNF8, RNPS1, RPA2, RPAP1, SFN, SIN3A, SIRT1, SLX1B, SMAD1, SMAD2, SMAD3, SMAD4, SMARCA2, SNCA, SPI1, SRC, SRF, SRRM2, STAT3, STUB1, SUMO1, SUMO2, SYN1, SYVN1, TAF1D, TBKBP1, TERF2, TOP1, TOP3A, TP53BP1, TP73, TRAF6, TRIB3, TSC1, TUBA1A, UBA5, UBC, UBE2I, UBE2N, UCHL1, UCHL5, UIMC1, UNC119, USP14, USP19, USP20, USP42, USP9X, VAMP4, VCP, VDAC1, WAS, WBP4, WFIKKN1, XRCC2, YTHDC2, YWHAB, YWHAG, YWHAH, YWHAZ, ZMYM2, ZNF217, ZNF516, ZRANB1

Column: pone.0064838.s005.xls-mTP53-Unnamed_5
Genes (202): ACTR1B, AMOT, AR, ARRB1, ATAD3A, ATM, ATR, AURKA, BCCIP, BCL3, BLM, BRCA1, BRCA2, BRIP1, BTRC, CALM1, CAMKK2, CASP3, CASP4, CASP8, CCDC85B, CDC25C, CDC5L, CDK1, CDK9, CDKN1A, CHD3, CHEK1, CHEK2, CHFR, CLSPN, CREBBP, CSN2, CSNK2A1, CSNK2A2, CSNK2B, CTBP1, CTNNB1, DBNL, DCAF7, DCTN1, DHX9, DISC1, DRD3, DVL1, DVL3, DYNC1H1, EIF6, EP300, ERCC6L, ESCO2, ESR1, F11R, FADD, FANCA, FANCM, FBXW11, FOS, FYN, GRB2, H2AX, HDAC1, HDAC2, HDAC3, HDAC5, HDAC6, HDGF, HERC2, HERPUD1, HMG20B, HNRNPA2B1, HNRNPK, HSP90AA1, IKBKG, IRAK1, IRF4, ITK, JUN, KDM1A, KDM5B, KDM6B, KHDRBS1, KHDRBS2, KIT, LMO4, LRIF1, LYN, MAP3K5, MAPK14, MARK4, MBD3, MBD4, MCL1, MDM4, MKLN1, MLH1, MRE11, MSH2, MSH6, MTA2, MTA3, MYC, NBN, NCF1, NCOA6, NDRG1, NEDD4, NEDD8, NFKBIA, NSFL1C, NUCLEOLIN, OBSL1, PAAF1, PACSIN2, PACSIN3, PAFAH1B1, PALS1, PARD3, PARD6B, PCK1, PELP1, PIAS3, PIN1, PLK1, PMS2, POLR2B, PPP4C, PRKCI, PRKCZ, PRPF40A, PSMA2, PSMA3, PSMB5, PSMC2, PSMC5, PSMD10, PSMD2, PSMD6, PTEN, RAD21, RAD51, RANBP9, RB1, RCOR1, RELA, RFC1, RMI1, RNPS1, RPA1, RPA2, RPA3, RPL13, RREB1, SARS2, SIN3A, SIRT3, SLX1B, SLX4, SMAD2, SMAD4, SMARCA2, SMARCAD1, SPIB, SQSTM1, SRC, SRF, SRRM1, SRRM2, STAT3, STUB1, SUMO1, SUMO2, TAF1D, TERF1, TERF2, TLE1, TNFRSF1A, TOP1, TP53BP1, TP53BP2, TRAF6, UBC, UBTF, UBXN7, UCHL5, UFD1, UNC119, USP19, USP42, USP44, USP9X, VCP, VDAC1, WDR48, WRAP73, WRN, YWHAB, YWHAG, YWHAH, YWHAZ, ZBTB16, ZRANB1

Column: pone.0064838.s005.xls-mTP53-Unnamed_6
Genes (213): ACTR5, AMOT, APC, APLP1, AR, ARAF, ARR3, ARRB1, ATAD3A, ATAD3B, ATF2, ATG3, ATG4C, ATR, ATXN7, BAG6, BICD2, BLM, BRCA1, BRCA2, BRF2, BTRC, CASP3, CCDC85B, CCDC90B, CDC42, CDC5L, CDK1, CDK9, CDKN1A, CHAF1A, CHD3, CHEK1, CREBBP, CRK, CSNK2A1, CSNK2A2, CSNK2B, CTDP1, CTNNB1, CUL7, CYLD, DCAF7, DHX9, DISC1, DNMT1, DVL1, DVL2, DYNC1H1, E2F1, EIF3F, EP300, ERCC4, ESCO2, ESR1, FAF1, FANCA, FANCG, FANCM, FBXW11, FOS, GMNN, GRB2, GTF2I, GTF3C3, H3C1, HDAC1, HDAC2, HDAC3, HLA-A, HMOX1, HSP90AA1, HSP90B1, HSPA1A, IMMT, IRS1, ITCH, ITK, ITSN1, JUN, KBTBD7, KDM1A, KDM5B, KDM6B, KHDRBS1, KHDRBS2, LCK, LMO4, LRIF1, LYN, MAPK14, MARK4, MAZ, MDM2, MGMT, MLH1, MOB3B, MPDZ, MPHOSPH8, MRE11, MRPL58, MSH6, MTA2, MYC, NBN, NCOA6, NCOR2, NR2E1, NT5C2, NUDC, NUDT18, PAAF1, PACSIN3, PATJ, PCK1, PHF21A, PIK3R1, PIN1, PLEKHA2, PLK1, PMS1, PMS2, PRKACA, PRKCI, PRKCZ, PRMT1, PSMA1, PSMA2, PSMA3, PSMA4, PSMA7, PSMB3, PSMB6, PSMC1, PSMC2, PSMC4, PSMC5, PSMD10, PSMD13, PSMD2, PSMD3, PSMD6, PSMD7, PTN, PTP4A3, PUF60, RAD21, RAD50, RANBP9, RASSF8, RBBP4, RCOR1, RELA, RFC1, RIPK1, RNPS1, SETDB1, SFN, SIAH1, SIN3A, SIRT1, SLX1B, SLX4, SMAD2, SMAD3, SMARCA2, SNCA, SPI1, SQSTM1, SRC, SRRM2, STAT3, STAU1, STUB1, SUMO1, SUMO2, SYVN1, TAF1, TAL1, TERF1, TERF2, TLE1, TNFSF11, TNP1, TOP1, TOPORS, TP53BP1, TP53BP2, TP73, TRAF6, TRIB3, TSC1, TUBA1A, UBC, UBE2I, UBE2N, UBXN7, UCHL1, UCHL5, UIMC1, USP9X, UTP14A, VCP, WAS, WDR48, WRN, YTHDC2, YWHAB, YWHAG, YWHAH, YWHAZ, ZMYM2, ZNF217

Column: pone.0064838.s005.xls-mTP53-Unnamed_7
Genes (193): ABCA1, AKTIP, APBB1, APC, AR, ASCC2, ATAD3B, ATF1, ATF2, ATM, ATXN7, BAG6, BCL3, BICD1, BLM, BTK, BTRC, CACNA1A, CALM1, CASP8, CDC34, CDC5L, CDH1, CDK1, CDK9, CDKN1A, CHD3, CHFR, CREBBP, CRK, CSNK2A1, CSNK2A2, CSNK2B, CTDP1, CTNNB1, DHX9, DISC1, DMWD, DYNC1H1, EIF3F, EIF3H, EP300, ESR1, FAF1, FANCA, FANCD2, FANCM, FBXW11, FEN1, FXR2, FYN, GFI1B, GRB2, GTF2F1, GTF2I, H2AX, H3C1, HBEGF, HDAC1, HDAC2, HDAC3, HDAC5, HDAC6, HDGF, HNRNPA2B1, HNRNPK, HSP90AA1, HSPA1A, IKBKB, IKBKG, IMMT, IRAK1, IRS1, JUN, KBTBD7, KDM1A, KDM5B, KHDRBS1, LCK, LLGL1, MAPK6, MBD2, MCL1, MDC1, MDM2, MDM4, MEPCE, MGMT, MLH1, MRE11, MRPL58, MSH2, MTA1, MYC, NCK1, NCOA6, NCOR2, NEDD4, NEDD8, NEURL4, NME7, NR3C1, NRBP1, NRDC, OBSL1, PACSIN2, PARD3, PAXIP1, PCK1, PELP1, PHF21A, PIN1, PLK1, PMS1, PMS2, PNMA1, PPP1CA, PPP4C, PSMA2, PSMA3, PSMA5, PSMB1, PSMC1, PSMC2, PSMC5, PSMD10, PSMD14, PSMD3, PSMD6, PTEN, PTHLH, PTN, RAD21, RAD50, RAD51, RAD51D, RB1, RBBP4, RCOR1, RECQL5, RELA, RFC1, RNF168, RNPS1, RPA2, RPL13, RPS6KB1, RXRA, SFN, SH3GL1, SIAH1, SIN3A, SLX4, SMAD1, SMAD2, SMAD4, SMARCA2, SMARCAD1, SQSTM1, SRC, SRRM1, SSTR3, SUMO1, SUMO2, SUMO3, SUMO4, TAF1D, TBKBP1, TERF1, TERF2, TOP1, TOP3A, TRAF6, TSC2, TSEN54, TUBA1A, TUBB2B, UBC, UBE2I, UBLCP1, UCHL5, UIMC1, USP11, USP19, USP42, USP9X, UTP14A, VCP, WAS, WDR18, YWHAG, YWHAH, ZMYM2

Column: pone.0064838.s005.xls-mTP53-Unnamed_8
Genes (185): ACTL6B, ADD1, AMOT, AR, ATF2, ATM, ATR, ATXN7, BAG6, BCCIP, BICD2, BIRC5, BLM, BRCA1, BRF1, BTRC, CALM1, CASP8, CDC42, CDC5L, CDK9, CDKN1A, CENPB, CREBBP, CSNK2A1, CSNK2A2, CSNK2B, CTNNB1, DCX, DISC1, DVL2, DYRK1B, E2F1, EIF3F, EIF3H, EP300, ESCO1, ESR1, EXO1, FADD, FANCA, FANCD2, FANCG, FBXW11, FBXW8, FOS, GTF2F1, GTF2I, H2AX, H3C1, H3C14, HDAC1, HDAC2, HDAC3, HDAC5, HDAC6, HDGF, HERC2, HERPUD1, HNRNPA2B1, HNRNPK, HSP90AA1, IKBKB, IKBKG, IMMT, IRAK1, JUN, KDM1A, KHDRBS1, KIT, LCK, LLGL1, LRIF1, MAP3K5, MAPK14, MARK4, MBD3, MCRS1, MDM2, MDM4, MGMT, MLH1, MRE11, MRPL58, MSH6, MTA2, MTA3, MYC, MYCN, NBN, NCK1, NCOA6, NCOR2, NEDD4, NEDD8, NFKBIA, NOC4L, NR2E1, NR3C1, NSD2, NUCLEOLIN, PAFAH1B1, PAXIP1, PCK1, PIAS3, PLCG1, PLK1, PMS1, PMS2, PNMA1, POLR2B, PRKACA, PRKCI, PRKCZ, PRMT1, PSMA2, PSMA4, PSMA6, PSMA7, PSMB3, PSMC2, PSMD10, PSMD13, PSMD2, PSMD6, PSMD7, PTN, PTPRK, RAD21, RAD50, RAD51D, RAN, RANBP9, RASA1, RBBP4, RBBP7, RCOR1, RELA, RIPK1, RNF168, RPS6KB1, RXRA, SETDB1, SIAH1, SIN3A, SIRT1, SMAD1, SMAD2, SMAD3, SMARCA2, SQSTM1, SRC, SREK1, SRF, SRRM1, STAT3, STUB1, SUMO1, SUMO2, SUMO3, SUMO4, TERF1, TERF2, TLE1, TSC1, TSC2, UBC, UBE2I, UBE2N, UBTF, UCHL5, UNC119, USP11, USP14, USP20, USP42, USP9X, UTP14A, VDAC1, WRN, YTHDC1, YWHAB, YWHAG, YWHAH, YWHAZ

Column: pone.0064838.s005.xls-mTP53-Unnamed_9
Genes (176): AKTIP, AMOT, AR, ARRB1, ASCC2, ATAD3A, ATF2, ATM, ATR, BIRC5, BLM, BRCA2, BTK, BTRC, CALM1, CASP8, CCDC85B, CDC25C, CDC34, CDC42, CDC5L, CDK9, CDKN1A, CHAF1A, CHD3, CLSPN, CREBBP, CSNK2A1, CSNK2A2, CSNK2B, CTBP1, CTNNB1, CUL7, CYLD, DCAF7, DCTN1, DHX9, DNMT1, DVL1, DYNC1H1, EEF1D, EIF3F, EP300, ESR1, EXO1, FADD, FANCA, FANCD2, FANCG, FANCM, FBXW11, FOS, FXR2, GADD45GIP1, GFI1, GRB2, GSE1, GTF2F1, H2AX, H3C1, HDAC1, HDAC2, HDAC3, HDAC5, HDGF, HERC2, HIPK2, HMG20B, HNRNPK, HSP90AA1, HSP90B1, HUWE1, IKBKB, IKBKG, IRF4, IRS1, ITCH, JUN, KDM1A, KHDRBS1, KLF1, MAP3K5, MAPK14, MAPK6, MARK4, MDC1, MDM2, MEPCE, MLH1, MME, MPDU1, MRPL58, MSH6, MTA3, MX1, MYC, MYCN, NBN, NCOA6, NEDD4, NEDD8, NR2E1, NR3C1, NSFL1C, NUCLEOLIN, NUDC, OBSL1, PAAF1, PACSIN1, PACSIN2, PARD6A, PCK1, PLK1, PMS1, POLR2B, PPP2R2D, PRDM1, PRKCZ, PRMT1, PSMA2, PSMA3, PSMA7, PSMB1, PSMB5, PSMC2, PSMC4, PSMC5, PSMD14, PSMD2, PSMD3, PSMD6, PSMD7, RAD50, RAN, RANBP9, RASA1, RB1, RBBP4, RBBP7, RCOR1, RELA, RFC1, RPL5, RPS6KB1, S100A7, SFN, SIN3A, SLX1B, SMAD2, SMAD3, SMARCAD1, SMARCAL1, SQSTM1, SRC, SRRM1, SRRM2, SUMO1, SUMO2, SUMO4, TERF1, TERF2, TNFRSF1A, TOP1, TOP3A, UBC, UNC119, USP14, USP19, USP9X, UTP14A, VCP, WDR48, YWHAB, YWHAG, YWHAH, ZMYM2

Column: pone.0064838.s005.xls-mTP53-Unnamed_10
Genes (155): APLP1, ARRB1, ASCC2, ATAD3B, ATM, ATR, ATXN7, AURKA, BIRC5, BLM, BRCA1, BRCA2, BTRC, CAMKK2, CCDC85B, CDC25B, CDK1, CDK9, CDKN1A, CHAF1A, CHD3, CHRNA4, CSNK2A1, CSNK2A2, CSNK2B, CTNNB1, CYLD, DCTN1, DVL1, DVL2, EEF1D, EP300, ESR1, EXO1, FAF1, FANCA, FANCG, FANCM, FYN, GNB5, GRB2, H2AX, H3C1, HDAC1, HDAC2, HDAC3, HDAC5, HERC2, HSPA1A, IKBKB, INSR, IRAK1, IRF2, IRS1, JUN, KDM1A, KHDRBS1, KIT, KLF1, MAGED1, MAP3K5, MBD2, MBD4, MCC, MDC1, MDM2, MEPCE, MME, MRE11, MYC, NDRG1, NEDD4, NEK6, NFKBIA, NR3C1, NSFL1C, ODC1, OGA, PAFAH1B1, PARD6A, PARD6B, PAXIP1, PHF21A, PIN1, PLEKHA1, PLOD1, PMS1, PNMA2, PPARD, PPP1CA, PPP1R12A, PPP4C, PRKACA, PRKCI, PSMA2, PSMA3, PSMA5, PSMA6, PSMB1, PSMC1, PSMC5, PSMD10, PSMD14, PSMD7, RAD50, RANBP9, RFC1, RMI1, RNF8, RPAP1, RPS6KB1, RXRA, SARS2, SETDB1, SFN, SIAH1, SIN3A, SIRT1, SMAD3, SMAD4, SMARCA2, SQSTM1, SRC, SRRM1, SRRM2, STAT3, STUB1, SUMO1, SUMO2, SUMO4, SYN1, TAF1D, TERF1, TERF2, TLE1, TOPORS, TP53BP2, TRAF6, TUBA1A, TUBG1, UBC, UBE2I, USP11, USP9X, VCP, WAS, WDR18, WDR48, WNK1, WRN, YWHAB, YWHAG, YWHAH, YWHAZ, ZNF217

Column: pone.0064838.s005.xls-mTP53-Unnamed_11
Genes (148): ABCA1, ACTR1B, ADD1, AFDN, AKTIP, AR, ATAD3B, ATG4C, ATM, ATR, ATXN7, BABAM1, BCL3, BLM, BRCA1, BRCA2, BTRC, CAMKK2, CASP3, CASP8, CCDC85B, CDC25B, CDC42, CDH1, CDKN1A, CENPB, CHD3, CHEK1, CHEK2, CLSPN, CREBBP, CSN2, CSNK2A1, CSNK2A2, CSNK2B, CYLD, DCTN1, DDIT3, DMWD, DNMT1, DRD3, EIF3F, EIF3H, ESR1, FBXW8, FYN, GTF2F1, H2AX, H3C1, HDAC1, HDAC2, HDAC3, HDAC5, HMG20A, HNRNPK, HSP90AA1, HSP90B1, HSPA1A, IKBKG, ITCH, JUN, KDM1A, KDM5B, KDM6B, KHDRBS1, LRIF1, MARK4, MBD2, MDM2, MEPCE, MGMT, MLH1, MSH2, MTA1, MYC, NEDD4, NEDD8, NUCLEOLIN, OBSL1, PACS1, PARD6B, PDS5A, PIN1, PLCG1, PLK1, PNMA2, PPARD, PPP1CA, PPP4C, PRKCZ, PRPF40A, PSMA1, PSMA3, PSMB1, PSMB3, PSMB5, PSMC1, PSMC2, PSMD10, PSMD13, PSMD14, PSMD2, PSMD3, RAD21, RANBP9, RB1, RBBP7, RFC1, RNF8, RNPS1, RPA1, S100A7, SFN, SIAH1, SIN3A, SIRT1, SMAD3, SMAD4, SMARCA2, SMARCAD1, SNCA, SRC, SRRM1, SRRM2, STAT3, STUB1, SUMO1, SUMO2, SYVN1, TAL1, TERF1, TLE1, TOP3A, TP53BP1, TP73, TRAF6, TRIB3, UBC, UBE2I, UBTF, UCHL1, UFD1, USP14, USP9X, XRCC2, YWHAG, YWHAH, YWHAZ

Column: pone.0064838.s005.xls-mTP53-Unnamed_12
Genes (147): AGO3, AR, ARAF, ATAD3A, ATF2, ATG4C, ATM, ATR, BAG6, BRCA1, BRCA2, BRIP1, BTK, CALM1, CASP4, CCDC85B, CDC25C, CDH1, CDK1, CDK9, CHAF1A, CLSPN, CSNK2A1, CSNK2A2, CSNK2B, CTBP1, CTNNB1, DVL3, E2F1, EIF3H, EMG1, EP300, ESR1, EXOC1, FBXW11, FEN1, GADD45GIP1, GBP2, GRB2, H3C1, HCLS1, HDAC1, HDAC2, HDAC5, HDAC6, HDGF, HMG20B, HNRNPK, HSP90AA1, IKBKB, IRAK1, IRF4, ITSN1, JKAMP, JUN, KDM1A, KDM5B, KDM6B, LCK, MAGED1, MAPK14, MBD2, MBD3, MDC1, MDM2, MEPCE, MKLN1, MPP2, MSH6, MTA2, NDRG1, NEDD8, NOLC1, NR3C1, NSD2, OGT, PAAF1, PARD3, PARD6A, PARD6G, PAXIP1, PIAS3, PRKCZ, PRMT1, PSMA2, PSMA3, PSMA5, PSMB5, PSMB7, PSMC1, PSMC2, PSMC4, PSMC5, PSMD13, PSMD14, PSMD3, PTEN, RAD21, RAD50, RAD51, RAN, RASA1, RB1, RBBP4, RCOR1, RELA, RIPK1, RNF8, RPS6KB1, SFN, SIAH1, SIN3A, SMAD1, SMAD2, SMAD3, SMARCA2, SMARCAD1, SNCA, SPI1, SRC, SREK1, SRF, SRGAP2, SRRM2, STAT3, STAU1, STUB1, SUMO1, SUMO2, SUMO3, TAF1, TERF2, TOPORS, TP53BP1, TUBG1, UBC, UBE2I, UBTF, UCHL5, VDAC1, WBP4, WDR48, WRN, YWHAB, YWHAZ, ZMYM2, ZRANB1

Column: pone.0064838.s005.xls-mTP53-Unnamed_13
Genes (126): AIRE, APBB1, APC, AR, ATAD3B, ATM, BICD1, BLM, BRCA1, BTRC, CALM1, CASP8, CDC42, CDC5L, CDK1, CDKN1A, CHEK2, CREBBP, CSNK2A1, CSNK2B, CTBP1, CYLD, DHX9, DISC1, DNMT1, DVL2, ECT2, ESR1, EXO1, FANCD2, FBXO5, FOS, FYN, GFI1, GRK2, GTF3C3, H2AX, H3C1, HDAC1, HDAC5, HDAC6, HNRNPA2B1, HSP90AA1, HSPA1A, IKBKB, INTS11, IRAK1, IRS1, ITK, KDM1A, KDM5B, KHDRBS1, LYN, MAEA, MAPK6, MDC1, MDM2, MDM4, MEPCE, MLH1, MRE11, MSH2, MTA1, MYC, NCOR2, NEDD4, NEK6, NFKBIA, NR3C1, NRDC, NUAK1, NUDC, PARD3, PARD6B, PIAS3, PIN1, PLK1, PMS1, PMS2, PPP2R2D, PSMC1, PSMC2, PSMC4, PSMC5, PSMD13, PSMD14, PSMD2, PSMD6, PTEN, RAD50, RANBP9, RB1, RBBP7, RCOR1, RELA, RFC1, RNF168, RNF7, RNPS1, RPA1, RPL13, SIN3A, SMAD2, SMAD3, SRC, SRRM2, STAU1, STUB1, SUMO1, SUMO2, SUMO3, SUMO4, TAF1, TERF1, TNFRSF1A, TOPORS, UBC, UBE2N, USP9X, VCP, VDAC1, WAS, YWHAB, YWHAH, ZMYM2, ZNF217

Column: pone.0064838.s005.xls-mTP53-Unnamed_14
Genes (127): AGO3, AIRE, AR, ARR3, ATR, BAG6, BRCA1, BRCA2, BRIP1, BTK, CALM1, CASP4, CDC42, CDKN1A, CENPB, CHEK1, CHEK2, CLSPN, CREBBP, CSNK2A1, CSNK2B, CTBP1, CTNNB1, EEF1D, EIF3F, EIF6, EMG1, EP300, ESR1, EXOC1, FAF1, FANCD2, FOS, GMNN, GSE1, GTF2F1, GTF2I, GTF3C3, H2AX, HCLS1, HDAC2, HDAC3, HDAC5, HERPUD1, HIPK2, HNRNPA2B1, HSP90AA1, IKBKB, IKBKG, IMMT, ITCH, JUN, KHDRBS1, LLGL1, LRIF1, MAP3K5, MBD2, MBD3, MCL1, MDC1, MDM2, MLH1, MRPS22, MSH2, MSH6, MTA2, MYC, NCK1, NCOA6, NDRG1, NEDD4, NFKBIA, NR2E1, NR3C1, PAAF1, PARD3, PARD6B, PARD6G, PCK1, PHF21A, PIN1, PMS2, PPID, PRKCZ, PSMA3, PSMB6, PSMC2, PSMC4, PSMC5, PSMD13, PSMD14, PSMD2, PSMD7, PUF60, RAD50, RAD51, RBBP4, RELA, RFC1, RPA2, RPS6KB1, RXRA, S100A7, SFN, SLX4, SMAD3, SMARCAL1, SRC, SRF, SRRM1, SRRM2, STAT3, STUB1, SUMO2, SUMO3, TERF2, TOP1, TOP2B, TP53BP1, UBC, UBE2N, UBXN7, UCHL5, VCP, YWHAG, YWHAH, ZBTB16

Column: pone.0064838.s005.xls-mTP53-Unnamed_15
Genes (116): ABCA1, ACTL6B, ADRM1, APBB1, AR, ARRB1, ATG4C, ATR, BAG6, BLM, BORA, BRCA1, BRF1, BTK, CASP3, CCDC88A, CDH1, CDK9, CREBBP, CSNK2A1, CSNK2A2, DBNL, DVL1, DVL2, ECT2, EIF3H, EP300, ESR1, FANCG, FNBP4, FYN, GADD45GIP1, GTF2I, H2AX, H3C1, H3C14, HDAC1, HDAC2, HDAC3, HDAC5, HNRNPK, IER3IP1, IKBKG, KDM1A, KHDRBS1, LLGL1, LYST, MAGEB2, MBD3, MDM2, MDM4, MET, MLH1, MLLT1, MRE11, MRPS22, MSH2, MSH6, MTA1, MTA2, MYC, NBN, NCOA6, NDRG1, NFKBIA, NR3C1, PARD6A, PELP1, PLCG1, PLK1, PPP4C, PRKCI, PRPF40A, PSMC2, PSMC4, PSMC5, PSMD3, RAD50, RANBP9, RB1, RBBP7, RIPK1, RNF7, RNPS1, RPA2, RPL13, RXRA, SIN3A, SIRT1, SMAD3, SMARCAD1, SNCA, SQSTM1, SREK1, SUMO1, SUMO2, SUMO4, TERF2, TNFSF11, TOP2B, TP53BP1, TP73, TRAF6, TUBG1, UBC, UBE2I, UBE2N, UIMC1, UNC119, USP16, VDAC1, WDR18, WNK1, YWHAH, YWHAZ, ZNF516

Column: pone.0064838.s005.xls-mTP53-Unnamed_16
Genes (106): ACTR5, AIRE, AR, ATAD3A, ATXN7, BABAM1, BCL3, BLM, BRCA1, BRIP1, BTRC, CDC25B, CDK9, CDKN1A, CHEK1, CHEK2, CREBBP, CSNK2A1, CTBP1, DCTPP1, DDIT3, ERCC4, ESR1, FANCG, FEN1, GRB2, H2AX, H3C1, HDAC1, HDAC2, HDAC5, HDGF, HERPUD1, HIPK2, HNF4G, HNRNPK, HSPA1A, HUWE1, ITSN1, JUN, KDM1A, KDM5B, KHDRBS1, KHDRBS2, KLF1, MAGED1, MAP3K5, MBD4, MRE11, MSH2, MSH6, MTA2, MYC, NCOA6, NEDD4, NEDD8, NR3C1, OGT, PARD6B, PARD6G, PIAS3, PIK3R1, PLK1, PMS2, PPARD, PPP1CA, PRKCI, PRPF40A, PSD4, PSMA2, PSMC1, PSMD13, PSMD2, PSMD7, PUF60, RB1, RBBP7, RCOR1, RELA, RNF8, SIN3A, SMAD4, SMARCAD1, SPI1, SREK1, STUB1, SUMO1, SUMO2, TERF2, TOP1, TOP2B, TOP3A, TP53BP1, TRAF6, TSC1, TUBG1, UBC, UCHL1, UCHL5, UNC119, UPF1, WRAP73, WRN, YWHAG, YWHAH, YWHAZ

Column: pone.0064838.s005.xls-mTP53-Unnamed_17
Genes (110): ABCA1, AFDN, ARRB1, ATR, BIRC5, BLM, BRCA1, BRCA2, BTRC, CASP3, CDC25C, CDK1, CHAF1A, CHD3, CHEK2, CLSPN, CTNNB1, DCAF7, DHX9, DISC1, DNMT1, DVL1, DYNC1H1, EP300, ESCO1, EXO1, FAF1, GRB2, GTF2I, GTF3C3, H2AX, HDAC2, HDAC3, HDAC5, HERC2, HSPA1A, IKBKG, INSR, IRF2, KDM1A, KHDRBS1, LMO4, LRIF1, MAP3K5, MAZ, MDM2, MOB3B, MSH6, MTA2, MTA3, MYC, NBN, NCOR2, NEDD4, NEDD8, NFKBIA, NR3C1, PARD3, PARD6G, PCK1, PELP1, PMS1, PPID, PPP4C, PRKCZ, PSMA1, PSMA7, PSMC1, PSMD3, PSMD7, PTN, PTP4A3, RAD21, RAD50, RANBP9, RASA1, RB1, RBBP4, RCOR1, RECQL5, RELA, RPA1, RPA2, RPL5, SFN, SIN3A, SLX4, SMAD3, SNAI1, SRC, SRRM2, STAT3, STUB1, SUMO2, TAF1, TAF1D, TERF1, TOP2B, TOP3A, TP53BP1, TSC2, UBC, UBE3C, UCHL5, USP11, USP14, WDR48, YWHAB, YWHAZ, ZBP1

Column: pone.0064838.s005.xls-mTP53-Unnamed_18
Genes (97): ADD1, APC, AR, ATM, BLM, BRCA1, BRCA2, CALM1, CDC5L, CDK9, CDKN1A, CENPQ, CHD3, CHEK2, CSNK2A1, CSNK2B, DCTN1, DHX9, EP300, ESCO2, ESR1, EXO1, FANCA, FBXW11, FEN1, FOS, GTF2F1, GTF3C3, H3C1, HCLS1, HDAC1, HDAC5, HDGF, HSP90B1, IKBKB, IRS1, ITCH, KDM5B, LLGL1, MAP3K5, MAPK14, MCC, MCRS1, MGMT, MLH1, MTA2, MYC, NDRG1, NEDD8, NFKBIA, NUCLEOLIN, NUDC, PACSIN1, PIK3R1, PMS1, PMS2, PNMA2, POLR2B, PSMA6, PSMC1, PSMC4, PSMD10, PSMD13, PSMD2, PSMD6, PSMD7, PTN, RAD21, RAD50, RAD51, RBBP4, RCOR1, RELA, RIPK1, RMI1, RXRA, SMAD3, SMAD4, SNAI1, SNCA, SPAG9, SQSTM1, SRRM1, STAT3, STUB1, SUMO1, SUMO2, SUMO4, TAF1, TERF1, TNFRSF1A, TOPORS, TUBB3, UBC, USP20, YWHAH, YWHAZ

Column: pone.0064838.s005.xls-mTP53-Unnamed_19
Genes (92): APBB1, BAG6, BRCA1, CDH1, CDK9, CHAF1A, CHD3, CHFR, COL4A2, CSNK2A2, CSNK2B, CTNNB1, DCAF7, DHX9, DYRK1B, E2F1, ESR1, FEN1, GDF9, GTF2I, H2AX, HDAC1, HDAC2, HDAC5, HDAC6, JUN, KDM1A, KHDRBS1, LYN, MAGED1, MBD2, MBD3, MDC1, MDM4, MGMT, MLH1, MRE11, NBN, NDRG1, NFKBIA, NR2E1, NRDC, PAAF1, PACSIN2, PDS5A, PIK3R1, PPP2R2D, PSMA4, PSMC4, PSMD13, PSMD7, RAD51, RAN, RANBP9, RB1, RBBP4, RMI1, SH3GL1, SIN3A, SIRT1, SIRT3, SMAD1, SMAD4, SMARCA2, SNCA, SRC, SRRM2, SUMO1, SUMO2, SUMO4, TAL1, TERF1, TOP1, TOPORS, TP73, TRIB3, UBC, UBE2I, UBE3C, UCHL5, USP14, USP42, UTP14A, VCP, WAS, WBP4, WDR48, WRAP73, WRN, YWHAB, YWHAG, YWHAH

Column: pone.0064838.s005.xls-mTP53-Unnamed_20
Genes (83): AIRE, AR, ARAF, ATF2, ATXN7, BAG6, BRCA2, CALM1, CDC5L, CDK9, CHAF1A, CHEK2, CRK, CSNK2A1, E2F1, EIF3H, FANCD2, FANCM, GPSM1, GRB2, H2AX, H3C1, HDAC1, HDAC2, HDAC3, HDGF, HIPK2, HNRNPA2B1, HSP90AA1, IKBKB, IKBKG, IRS1, JUN, KDM6B, KHDRBS2, LEPR, MAEA, MAPK14, MBD3, MDC1, MDM4, MET, MRPS22, MTA1, MYC, NBN, NR3C1, PACSIN3, PAXIP1, PCK1, PIAS3, PIN1, PLOD1, PSMA1, PSMC1, PSMC5, PSMD10, PSMD13, PSMD14, PSMD7, PUF60, RAD50, RB1, RBBP4, RELA, RFC1, RREB1, SETDB1, SMAD1, SMAD2, SQSTM1, SRC, SRF, STAT3, SUMO1, SUMO2, TAL1, TNFSF11, TOP3A, UBC, USP9X, YWHAZ, ZNF71

Column: pone.0064838.s005.xls-mTP53-Unnamed_21
Genes (76): ADD1, AR, ATAD3B, ATM, BIRC5, BLM, BRCA1, CCDC88A, CDK9, CDKN1A, CHD3, CHEK1, CSNK2A2, CXCL8, ESR1, FAF1, FBXW8, GFI1B, GTF2F1, HDAC2, HDAC5, HNRNPA2B1, HSP90AA1, HUWE1, INSR, JUN, MDM2, MRE11, MTA2, MTA3, MYC, NBN, NOLC1, NR3C1, PIK3R1, PIN1, PLCG1, PPARD, PPP1CA, PRKCI, PRKCZ, PSMA3, PSMA5, PSMA6, PSMC1, PSMC4, PSMD13, PSMD5, RAD50, RASA1, RB1, RBBP4, RELA, RIPK1, RPA1, RPL5, RXRA, SMAD1, SMAD3, SMAD4, SMARCA2, SNAI1, SRGAP2, SRPX, SUMO1, TAL1, TSC1, UBC, UBE2N, USP14, USP16, USP20, USP42, VCP, XRCC2, ZBTB16
